Paper: PMC10897565
Gene lists read by software from the paper's tables and supplementary files (Rummagene). Names were converted to human gene symbols, whatever the organism studied; row order is not kept.

Column: IJBMS-27-485.nxml-Table_1-Gene
Genes (10): BCL2, CAT, DDIT3, EIF2AK3, ERN1, FOXO1, HSPA5, IL1B, NOS1, SOD1
